Source: Rummagene, which extracts columns of genes from supplementary tables. Genes are given as human symbols even where the study used another organism, and not in the table's order.

Genes (47): ACP4, ACP5, ACVR2A, ACVR2B, AMBN, AMTN, APC, ATP2A2, AXIN1, BGLAP, BMP2, BMP4, CLCN7, DLX2, DLX3, DLX5, DMP1, DSPP, EDA, EDAR, EDARADD, ENAM, EXT2, EXTL3, FAM20A, FAM20C, FIG4, GLI1, GLI2, KDF1, KREMEN1, LEF1, MGP, MMP20, MMP9, ODAM, ODAPH, PITX2, POLD1, PRDM1, PRKCI, PTCH2, PTH1R, SHH, SP7, SPARC, VPS4A
Column: dsad022_suppl_supplementary_tables.xlsx-S1-Supplementary_Table_S1_List_of_the_tooth_ontogenesis_related_genes
Caption: from previous publications and established a tooth-related gene dataset with KO (KEGG Orthology) entry (**Supplementary Table S1**)  Click here for additional data file

Paper: PMC10590162
